Paper: PMC11773567
Gene lists read by software from the paper's tables and supplementary files (Rummagene). Names were converted to human gene symbols, whatever the organism studied; row order is not kept.

Column: se4c02725_si_001.pdf-1-S7
Genes (11): RPS13 RPS15 RPS16 RPS17 RPS18 RPS19 RPS20 RPS21 RPS23 RPS24 RPS25
